Paper: PMC12425765
Gene lists read by software from the paper's tables and supplementary files (Rummagene). Names were converted to human gene symbols, whatever the organism studied; row order is not kept.

Column: Table_1.docx-0-Gene_symbol
Genes (132): CAT, MNDA, S100A8, ACTN1, HRG, IL12A, WASL, C3, IL33R, PARVB, CTSG, P2RX1, PIK3CA, CXCL8, CSF3, LYZ, STAT3, IRAK4, CFTR, SOCS3, NLRP3, MAPK7, HMGB1, IRF1, CCL3, PROCR, CCL5, OPA1, LPAR3, ACTG1, CTSC, RIPK3, IL6, MYD88, S100A12, RIPK1, ENO1, CXCL2, CLEC7A, MAPK1, DNAJB1, SUCNR1, F2RL2, ORAI1, ACTB, NFE2L2, S100A9, CASP1, CD274, AZU1, SPP1, TNF, CARD11, ACTN4, FCAR, SELP, PADI4, SELPLG, TICAM1, KCNN3, IL36RN, C3AR1, CLEC4E, ATG7, CCDC25, MYH9, MCOLN3, ENTPD4, AKT1, TIMP1, CCL4, SIGLEC14, CLEC6A, ITGB2, DNASE1, TKT, LDLR, H2AX, F3, DEFA3, LTF, NOX4, CXCR4, SYK, ELANE, KLF2, S1PR2, CYBB, GPBAR1, TNFAIP3, FGL2, NFKBIA, ILK, SRC, TLR9, KRT10, TLR4, PF4, PTAFR, NFIL3, IL17A, CD44, CCL2, SGK1, TLR8, IL5, MPO, HIF1A, PRTN3, CD177, GSDMD, MFN1, FCGR2B, CXCL1, MFN2, CAMP, IL1B, ARPIN, ITGAM, IL33, MMP9, MTOR, AKT2, ITGB1, TLR7, PKM, MAPK3, C5AR1, TLR2, CEBPB, MAPK14, LCP1
